Paper: PMC6915786
Source: Rummagene, which extracts columns of genes from supplementary tables. Genes are given as human symbols even where the study used another organism, and not in the table's order.

Column: 41467_2019_13585_MOESM19_ESM.xlsx-Sheet1-Unnamed_1
Caption: Supplementary Data 16
Genes (1263): MIP REC8 ZBED5 TRAIP INKA1 TUBB2B ITGA5 TSPYL4 USP8 RSRC2 NDUFA8 NPIPB9 AXDND1 GLS2 IRF2BP2 WIPF2 CLGN CDC7 ERVW-1 LRRD1 AAAS DIAPH3 KLHDC8B C6orf163 C18orf54 CRYZ POU5F1B TFEC DCTN5 TREX1 TMEM53 FASTKD4 CIMIP7 DOK7 PPA2 RBBP5 HNRNPK CALR JAKMIP3 BARD1 ACTR1A ZNF292 BLID PATL1 APOBR APEH LMO3 C8orf33 SNX14 NPIPB8 CDA PTPN23 FAM50B RGS6 RILPL2 SLC36A4 AUTS2 TMEM106B TP53BP1 SERPINF2 WDSUB1 OSBP DCC RSPO3 MPEG1 ARID1B ZNF629 CFAP206 TBR1 STARD6 DTNBP1 SLC5A1 TMEM89 MCM9 FPGT HCRT LUZP2 LRGUK RPL41 LSMEM2 ZNF69 CABLES1 ZNF664 SLC24A5 HOXB2 JAK1 EFNA5 ARHGEF38 UBE2L6 KANSL1 C2orf69 MGAT3 CAMK1D LRRC7 DAB2IP TMEM115 CIRSR ERBB3 FSTL5 CCDC14 CIMIP5 LYG1 SMIM8 PTP4A2 IL21 TMOD1 TDRD7 FAM43B COG5 NABP2 ONECUT2 NDUFAF3 CDK6 FRMD3 PNPLA3 HPS6 COL28A1 TIMM10 PABPN1 CBX1 RMC1 YPEL4 SLC25A20 FOLH1 LHX8 C6orf58 VPS28 SLC6A15 ASF1A CDH24 NFE2L1 TSPAN3 ISX USP19 TTBK2 PSME3 PMPCB KNTC1 PCDH17 PPP2R1B STARD9 GSN AGAP1 PLPPR5 CHD8 TSLIG2 LAMB2 ALG14 DMRT2 BCL2L2-PABPN1 PSMB11 NDUFAB1 KALRN PFKFB4 HIC1 ANO3 RPL8 NACAD FAM234B NEK2 KIAA1328 SLC22A17 IKZF4 MST1R BBS12 NOLC1 SLC25A33 MAST4 TARBP1 ST6GALNAC3 RMI1 SLF1 TGM7 ZBED6 DOCK3 LAT FOXG1 TSPAN19 IL18BP DDRGK1 DBF4B PEAK1 GLCCI1 MMP19 RBM48 PA2G4 BNIP3 NR4A2 PRDX2 JAK2 FAXC TNRC6A AMIGO3 CC2D1A PEF1 EIF5B WDR7 C14orf93 CFAP57 CAMK2N1 TRMT11 KHDRBS1 IP6K2 IRF6 HTT UBE2J1 PTPRF NMT1 LIPT1 SACK1F ATP2A1 OGDH TRPM7 GIP STAP1 SLC26A5 CASC3 ESYT1 STX10 AMT LRRC24 ADIPOR1 SC5D SIPA1L1 EEF2K GMPPB SORL1 PDCL3 GRK4 SUCLG2 ARHGEF17 ARMH1 ACBD4 FAM111A CBX5 SEMA6D HCAR1 LANCL1 TLE1 CDK2 NUAK2 KDM4A SLC39A5 CCNDBP1 KLHDC8A TIMELESS TMEFF2 LRRC37A3 RAB5B MAPDA ATP5F1B CSPG5 PSME1 ERCC8 MCM10 SLC26A6 TCTN2 STK24 MYG1 DNAJC14 PPP1R3E CDHR4 PLCL1 ANKRD52 CGA KPNB1 BARHL2 ABCB9 SULT1A1 DGKA RAPGEFL1 RBM34 ARTN H2AX ARRDC3 CCDC62 RERG HMGXB4 STK4 SIK2 ELOVL7 CTXN2 ST13 STAT5A IPO5 FAM163A FTCDNL1 MBLAC2 MPL PEX1 SLC4A11 ZNF250 CRYAB GFI1 TRMT1 ARID5B CD274 UBE2Z GJA1 UBR1 TGFBRAP1 DSE POLI SLC17A6 LONRF2 SNRPE WDR91 CHCHD3 SNRNP35 NDUFAF2 SFXN2 SREK1 LRRC17 SZT2 PMEL PIK3C2B RINT1 TAFA4 ZMIZ2 C1GALT1 DDX56 CENPE ZZEF1 ORC3 ARAP1 FAM193A LRRIQ1 DPYD SYCE2 BCAP29 DYNLT5 VPS37B PANK2 MRPL30 PDGFC NPC1 FUBP1 SBK1 LPXN GNG4 CETN3 NT5E ADSL SLC13A4 SASS6 TRMT13 ARHGAP39 SMG6 C5orf24 PDE4D NBEAL2 CDK12 YJU2B KCNJ3 AK4 SVIP PARVA MITF WBP1L TRIM32 TUFM SLC15A1 RFPL2 AFG2B SH3BP2 SLC4A10 PSAT1 ME2 P2RY6 RAPGEF2 TMEM39B TMEM26 CCNH PDE2A DHX30 RRAGD COL7A1 FBN1 FGF8 ITGA7 CCDC71 PPP2R2D CHCHD7 MBD2 SERPING1 PDIA3 MED1 LRRC14 TSR1 LEPROT PLAG1 NUP205 RERE GLRA3 MUL1 MAZ RBBP8 NTRK2 PLBD1 PLPPR4 ELL3 FARP1 ITGB3 ARHGAP15 SLC6A9 CENPW FAM180A AKR1B1 ATRIP SGSM3 NUTM2G FBP1 GATM ADAM29 IER2 SPATS2L JARID2 SPMIP2 SHPK ROS1 ATP8B4 TMEM161B CACNG3 PXDC1 EFTUD2 UMPS NFATC2IP SCIMP EIF3C PTGER3 CKMT1A GLYAT ZC3H10 LAMA4 ARHGAP27 LBX1 FASTKD5 ASTN2 SMARCC1 UBQLN1 CRACDL PRP4K ZSWIM6 INA DPH1 C14orf119 DUT DAD1 GADD45A FBXL15 TRPC3 STAT2 CLP1 ARMH3 CCM2 ARL6IP4 INSL4 SERTAD4 GLRX3 RFLNA STMND1 PMF1-BGLAP TBX21 KRT222 DNASE2 DERA MTERF1 LRRTM3 SEMA4A TTLL6 NR1D1 MST1 PLEC GRAP2 REM2 CBLN3 NOP14 EFS GNAI2 UTP25 TMEM218 PRAC1 SLC33A2 CDC20 KHNYN SMARCC2 TAFA1 CTR9 C10orf95 PLN RABEP2 PPP1R3D MAP4 C19orf67 CDAN1 CLDN20 ZNF7 TMEM266 MED8 TIPE3 SQOR SUOX MARCKS WNT2 LARGE1 GPX1 CABCOCO1 KIF27 ABHD4 RASEF SLC35F1 PHF14 MED19 RCOR3 RCN2 PSD ZNF367 ROPN1 DNAJB4 COL16A1 ZNF652 BAZ2B FCHSD2 LYL1 TMED2 PAPOLG NRBF2 HABP4 ZDHHC21 PPIP5K1 TTLL11 PRR14 COXFA4 CALCOCO2 GTF2H3 GLMP CCDC24 PLK3 KIAA0825 LDB1 COL1A2 NSMCE1 AS3MT NPHS2 CDK2AP1 NXPH1 MPHOSPH9 RNF41 ATP2A3 PTN RNF26 MPDZ INSL6 EMC9 SNF8 SATB2 HIP1R SHISA5 CTNS SDR39U1 ATP6V0B ACLY CD19 ANKRD55 EXOC4 RECQL4 PAN2 PSME2 MTCL3 P2RX3 CDC37L1 MIGA1 CNOT12 PDZRN3 MNT SLC5A11 KMT5A CFAP119 ZNF439 LRRIQ3 CTH MAP3K20 KATNIP TEX15 RARS2 FBXW4 CADM2 TDRD5 ZZZ3 VWC2L ZC3H11A NPIPB7 B3GALNT2 ATF7IP UCP1 MARCHF7 PUS7 TLX1 HOXB7 CXXC4 KCNF1 MSANTD1 ZFYVE28 OMA1 ZNF510 DUS4L PCNX1 SLC30A1 TUBGCP4 OGA RAB33B ELP6 ARHGEF12 PITX3 LRP10 ANKRD7 NOVA1 TSPYL1 HYI DSC3 NSL1 RNF31 ENO1 CTNND1 HOXB13 CEP85L TSNARE1 CSF2RB STEAP1 TGM5 OGFOD2 DDX47 H2AZ2 WLS AP4E1 WNT9B DMRT1 GPT MYO1G IKZF2 ITPA RAP1GAP2 CHP2 UBA7 VRK2 RNGTT HOOK1 CNTNAP5 CDC123 STH PDIA6 GALNT17 UBE2Q2 EBF3 KIF17 STARD10 UBOX5 CYB5R1 MITD1 SLC35D1 NUTM2F SERPINF1 CRHR1 AK5 ORMDL2 ELAVL2 SPAM1 MPP3 ADD1 MIOS TBCE ZKSCAN2 ELMOD2 POLL SRCAP LAMB1 TNRC6B CDK1 CTTNBP2 TMEM125 ZNF517 CCDC68 PTPRT ETFDH PNRC1 P2RY2 DAG1 RAB27B NUDT6 CDC14B MET NPM3 NCK2 PINK1 SOAT1 NICN1 PNPLA5 ST3GAL3 CHST10 DDOST FAM20B SLC43A1 CDKL3 LYRM2 USP50 GPM6A USP33 FPGT-TNNI3K FAM217B PALB2 RWDD3 NR2F1 BZW1 SELENOH IL23A PHKG2 PIGK KRT13 PENK TSPAN12 HDC TLR4 PTBP2 KCNH4 GNAT1 PNPO BECN1 SYPL1 ZNF691 ZNF251 CER1 PRXL2C RTN4RL1 DPCD RBMS2 AOPEP MYL6B SNX7 TOP2A SAMD9L FBP2 MTRFR PUM3 ERMAP ARL17A MYL6 MRI1 NACC1 POU3F2 DENR CAMK2B FNIP2 CALN1 AFF3 NRG4 TSGA10 MYEF2 ITGB6 RAB2B HAUS2 ANKRD6 CNPY2 PAPPA2 ARHGAP17 PDE4B CNR1 B4GALT2 HACD2 SLC12A1 GJB7 ABI3 MGAT4A LHX6 LAMA3 RBM18 SPINK8 TANK ZNF34 IDNK ZFP91 SALL3 XPNPEP3 TMX2 CS LRRN2 SP9 GUCY2C EIF2B1 BSN GRIK4 SPRYD4 CTNNA3 CKMT1B SCAP CDH4 FBXL4 ELOVL1 TAB1 MRTFA RHOBTB1 CELSR3 CLPB FN1 SYCP2 TUBB2A CCDC59 MTNR1B IP6K1 SLC68A1 SCUBE1 GHDC TMA7 KBTBD8 CD180 BTRC SP6 FAM111B NPAS2 ZFTRAF1 IPO13 BRINP1 GNL3L TET2 CNN3 H6PD CACNA1I TRIM8 PLK2 FAM184A IGFBP4 TCERG1L PLEKHM1 SLC35B4 MON1A SH2B1 PRRT2 HPGD ARL6IP5 SMAD4 SCIN NUPR1 KIF22 RNF123 DAND5 MDFIC OPTN CDH26 COMMD5 FOXP2 CDC27 EIF4G2 SPPL2A OLA1 OVCA2 GSTCD KRT24 C3orf18 LCMT2 CPS1 DEUP1 DNAJC2 SPATA32 ZEB2 ARFGAP3 UMAD1 DPAGT1 PHOSPHO1 OXA1L CABYR ZNF782 PPP2CB ZRANB2 DALRD3 CDH2 METTL25 ARHGDIB CPSF1 COQ10A ERCC6L2 PPP1R15B C8orf82 BCL11A ZNF521 HGFAC SPOCD1 NMS GBF1 MAPKAPK3 IRF9 BPNT2 SRPK2 INPP4A EID1 MDM4 TXNL1 SLC35A1 TMED4 CHORDC1 DTX4 LY75 ATXN1 HAUS4 GNGT2 HAP1 SGF29 GCDH HOOK2 THSD7A USP4 SPCS3 IHO1 SMARCE1 RABGGTB HOMEZ NEGR1 ADO ABL2 QNG1 GALNT5 ZNF644 GOPC TMEM79 ZDHHC5 LRP1B GTSF1 NPRL2 PSMB5 TRAF5 RHOA PLGRKT TCTA MEF2C WDR76 VWDE ERBB4 SAMD1 GLYATL1 GMPR ROR1 PYM1 APOF SVBP PRKD1 FUT9 CDC6 NEXN CNOT4 TEAD1 NFKB2 GPR137B MGST2 RTCB B4GALNT2 PPID AKIRIN2 FBRS RPUSD2 PLEKHA6 PDCL CCT3 NSF CATSPERQ HOXB8 PSMC2 CCN6 CCDC51 SETD2 RASA1 SEMA3F RARA CLN3 TCF4 CD83 SEPTIN1 SLC27A2 CUEDC2 NAA35 C3orf62 EXT1 SRR HNRNPA1 TMTC2 ICA1 RWDD1 UBXN10 C1orf210 BRME1 HEMK1 RAB5C PURB ARL17B METTL16 DKK3 RPRML SUFU SECISBP2L BAZ2A RBM6 FAM229B SETD9 CYB5D2 LY75-CD302 TDRD3 ZMYND10 SAMM50 SPNS1 UNC50 ZSCAN29 LCMT1 MYLK HYAL2 EFCAB13 COPS8 LRRC37A RPS26 LRPAP1 SP2 GTF3C1 NSUN5 SARNP ATIC TNNI3K SMCO3 SERF2 IFRD2 AFG2A QRICH1 RBM5 EPHA5 BGLAP LZTS3 PAFAH1B1 WRN SMTNL1 GOSR2 EBNA1BP2 PALMD P4HTM PODXL MAPK4 TSACC PAGR1 CNGA3 PAQR6 DPYSL4 AOX1 NUDT5 FMNL1 NFIX EIF1 NAA38 C2orf15 CACNA2D2 TBC1D32 AGTPBP1 PUS10 SBNO1 C11orf52 SGO2 PITPNM2 ATG16L2 PLA2G4E LRRC37A2 BLTP1 PSMD14 TATDN3 PRKAR2A DDX55 TYW3 ADGRB2 UBE2B KRT19 MVP RNF40 FAM133B SLC75A1 ST6GALNAC5 FOXP1 ORC5 PPRC1 IMPDH2 SLC45A1 SGSM2 ETNK2 MGST1 EIF3CL COA5 HYAL3 EXOSC9 GGPS1 PTCH1 TBC1D9 SCD PFDN5 SLC35D4 BLOC1S1 JADE2 SLC1A1 SMIM15 IL27 STMP1 KCNIP2 ANKRD29 GSR NFASC NT5DC1 GASK1B PBRM1 SKP1 CAMKV IL4R SLC7A8 SLC25A44 RILPL1 CCDC3 HINFP NME6 LYSMD3 PSMD3 MAPT DPH2 STRC RBBP6 RBM23 PLA2R1 LRRC57 MAP1A PALM3 ELOVL3 GBX2 RTN4RL2 JMJD1C LEPR TLE4 TIE1 MSL1 WNT3 CYB561D2 HSD17B3 HYAL1 FBXO7 AK3 PRG2 ZNF589 HCAR3 SSRP1 RNF182 TIMP3 REEP3 TUSC2 HCRTR1 KMT2E NCKIPSD ARIH2 MAML3 BTBD18 PPP2CA XTBD1 GABPB1 DLAT PM20D2 SLC66A3 NPC1L1 SPPL2C CCDC92 HOXB6 PLXNB1 KIFC2 CDC25A NAPEPLD IGF2BP1 AJUBA NPIPB6 CEP152 SLC43A3 MED30 PPP4R2 LINGO1 PYROXD1 SMG5 HOXB1 QTMAN RIOK3 HOXB9 SKAP1 BPGM C4orf46 PSMG4 WDR6 FARSA TUBE1 PIK3R1 GOLT1A ZNF771 RPS19BP1 TNIP2 RTKN2 RTL6 TYW5 ATP5MC1 LAYN SIRAL2 HEBP1 SLC22A23 GNAS CAMP FHL2 RAVER2 ELAC1 VCAM1 TOX4 KRT20 RGS12 DAB1 STAT5B SLC35D2 FOXH1 TOMM20 ANK3 XKR4 C2CD2L COPZ2 IPO4 SYN3 CCDC32 IL21R HOXB3 CDCA7 SULT1A2 C17orf58 GJD3 CATSPER2 DEPDC1B SMIM43 ZNF365 NTSR2 TONSL ADGRV1 YWHAH ACIN1 REV1 E2F6 HOXB4 RFX3 PPP1R16A SCRN3 TOM1 GALR1 CCNA2 SGIP1 DCAKD CNP PRMT5 TOR3A PURG ECHDC1 PHACTR3 ATXN2L RASSF1 SPAG16 CELF4 GDF11 PPIA

Column: 41467_2019_13585_MOESM19_ESM.xlsx-Sheet1-Unnamed_3
Caption: Supplementary Data 16
Genes (1262): LRRC24 GNGT2 SQOR SLC35A1 ABI3 SLC6A15 HOXB6 REEP3 SIRAL2 MYLK TRMT1 MIP CCDC51 WNT9B LAMB1 CDC25A EXOC4 HEMK1 LYRM2 AJUBA LHX6 CCDC3 SMG5 UBE2Q2 B3GALNT2 ZFTRAF1 SERF2 CXXC4 ZDHHC21 LIPT1 TGFBRAP1 JAK1 KLHDC8B SEMA4A ZNF782 RRAGD PHOSPHO1 HNRNPA1 CDK12 LSM8 ERCC8 NR1D1 DYNLT5 NSL1 ARL6IP4 IKZF4 NEXN CNOT12 HYAL1 STMP1 TRAIP FNIP2 TLE1 MARCHF7 COL1A2 NAA35 NUP205 ZSWIM6 TMEM125 PPIA PINK1 ANKRD52 DAG1 SH3BP2 SERTAD4 INA TMEM79 GNAS SGSM2 CADM2 PSME2 TNRC6A RGS12 WDR7 SLC15A1 TLR4 MMP19 PSMB5 STARD10 CDA COL28A1 SLC22A23 MDM4 PSME1 HOOK2 IP6K2 HOXB13 RWDD3 CHST10 C8orf33 MYL6 SLC45A1 ZNF292 ZNF691 RAB5C WDR76 SOAT1 ADIPOR1 SP9 QNG1 CNTNAP5 MAZ SUOX PDZRN3 STAP1 SETD9 ANKRD7 STARD6 SP6 ATP2A3 SPPL2C CTNNA3 FAM111A MCM10 WDR6 SLC25A20 DGKA PDCL DPCD NPIPB8 CAMP USP50 ZNF7 SALL3 HYAL3 ATXN1 PRP4K PUS7 METTL16 TIE1 CDCA7 C2CD2L PEF1 SMARCE1 LONRF2 KCNF1 ELL3 MGST1 TOM1 ZDHHC5 GBF1 AOPEP ELOVL1 RTL6 JMJD1C PSAT1 PRKD1 RGS6 TIMELESS ELOVL3 LDB1 UMPS ATIC ATP5F1B SPATS2L DENR AXDND1 SDR39U1 TUBB2B LRP1B KRT222 PRG2 ARHGEF12 UBQLN1 GFI1 NEGR1 CACNA2D2 PSME3 RBM6 IL21 IRF2BP2 SBK1 HOXB9 ZNF629 PRDX2 PLA2G4E INSL4 APEH KRT20 PPP1R16A C6orf163 SARNP CAMK2N1 OSBP AFF3 NICN1 RPRML EFCAB13 OXA1L NPIPB6 TCF4 CSF2RB HIP1R FBN1 ZKSCAN2 ZFYVE28 GATM PPRC1 ERBB4 C17orf58 XPNPEP3 RBM23 KDM4A AK4 ARL17A INKA1 STEAP1 TMEM266 LINGO1 PFDN5 SLC24A5 TTBK2 FASTKD5 NR4A2 CNGA3 NRBF2 UBE2Z USP8 ADO QRICH1 CDK1 CDC20 CIRSR CLP1 SMIM43 NSF NBEAL2 ARMH3 ARHGEF17 ETFDH CABCOCO1 PLBD1 HOXB2 LBX1 BGLAP CASC3 DSC3 HAUS4 OMA1 CNN3 LAYN COXFA4 PNPLA5 ATF7IP PUS10 BLTP1 PITPNM2 LRPAP1 CETN3 EIF4G2 SYN3 ZBED5 CPSF1 CRYAB CCDC59 FARP1 GCDH RPS26 C11orf52 NUAK2 PNPLA3 DMRT1 CFAP119 SGIP1 VWC2L TRMT13 CRHR1 EIF3CL LYG1 BCL11A PURB MGST2 RPUSD2 UBXN10 PXDC1 SRCAP NTSR2 KMT2E USP4 ZNF510 MYEF2 GOSR2 RPL41 SVIP RARS2 RCOR3 CDK2 AMIGO3 CYB561D2 HAP1 SZT2 SLC6A9 SNRPE DCTN5 NPM3 MPEG1 CDC14B LCMT2 NPC1 HYI ABCB9 VRK2 NPC1L1 RNF40 LYSMD3 BCL2L2-PABPN1 ATP5MC1 SLC36A4 CDC7 NMS ZC3H10 EBNA1BP2 TLE4 CCDC14 GALNT5 SLC25A44 RNF26 PEAK1 PDIA6 SGSM3 CCDC68 HCRTR1 IL21R NPHS2 DEPDC1B TNRC6B IL18BP ADD1 SPMIP2 TRPC3 CDC37L1 AUTS2 NUPR1 SRPK2 GALNT17 SYCP2 SEPTIN1 VCAM1 ACIN1 TCERG1L GTF3C1 ARID5B VWDE RMI1 BNIP3 AKIRIN2 RAVER2 ARTN RSPO3 PRXL2C SCD WNT2 MNT C19orf67 PNRC1 ZNF652 KCNH4 SASS6 TSLIG2 RWDD1 PRMT5 SLC26A6 STAT5A SLC75A1 ITGA5 ZSCAN29 RILPL1 MSL1 NT5DC1 DBF4B KHDRBS1 RAPGEFL1 KMT5A TSPYL4 TOMM20 FARSA BCAP29 BECN1 ROR1 CCDC92 CABYR TDRD5 ZRANB2 MGAT4A YPEL4 FAXC BARHL2 KBTBD8 LRRC17 CRYZ PIK3C2B HOXB7 BLID PDE4D ST3GAL3 TANK AS3MT PSD HOXB4 CGA PUM3 PALMD RPS19BP1 WLS H6PD MRI1 NAPEPLD FBXW4 HNRNPK AK5 NOVA1 PARVA FMNL1 MED30 LPXN ELMOD2 ONECUT2 ADSL GMPPB GDF11 C1orf210 SLF1 CDHR4 LCMT1 PALM3 SNRNP35 NSUN5 POLL MTRFR GASK1B SIPA1L1 SIK2 MAPT EXT1 ERCC6L2 TMEM106B ANO3 NSMCE1 HINFP ZNF664 FHL2 IGFBP4 GOPC PAN2 IRF9 BSN FUBP1 TBR1 PIK3R1 LRP10 AP4E1 TTLL6 DMRT2 LAMA4 CBX5 SNX14 PODXL TRIM8 TCTN2 TEAD1 PABPN1 MIOS IL4R RAB5B CHP2 DAB1 MPP3 KCNJ3 TDRD3 EMC9 CFAP206 TSPAN3 CACNG3 MST1 TBC1D9 ORMDL2 DNAJB4 PPIP5K1 MBLAC2 CS LRRC37A PYM1 NPIPB9 DTX4 ELAC1 PAPOLG LHX8 LUZP2 ZC3H11A IFRD2 NFE2L1 NOLC1 ARL17B NUDT5 DEUP1 UBA7 WRN ME2 AOX1 TAB1 GTF2H3 EBF3 CNPY2 SERPINF2 TMOD1 NTRK2 TMX2 CEP85L NPRL2 TIMP3 NFIX C18orf54 UBE2L6 FRMD3 CDK2AP1 NAA80 CLGN UNC50 SNX7 TMEM53 PMEL YJU2B ZNF69 TATDN3 TARBP1 ACLY PLK2 SULT1A2 IP6K1 CACNA1I B4GALT2 PTPRF GRK4 PYROXD1 PSMD14 LRRC7 OPTN GSN MEF2C SVBP SMIM8 RBM48 DPYSL4 PDCL3 RNF123 CNR1 PDIA3 STMND1 GIP DPAGT1 STARD9 GBX2 HPS6 STH HOXB1 RIOK3 QTMAN CLPB COQ10A CELSR3 TREX1 TFEC PALB2 IMPDH2 HDC FOXP1 GLYATL1 FASTKD4 OGFOD2 HYAL2 TBC1D32 PATL1 CCT3 C14orf93 PHF14 FAM234B ARMH1 CTNND1 MPHOSPH9 NUTM2G TEX15 CCDC71 GNL3L ABHD4 PSMD3 DUS4L MAP3K20 CDC6 GLS2 RNF41 HCRT AAAS ELOVL7 EIF5B MET LARGE1 IHO1 PLPPR5 NXPH1 JADE2 HCAR3 SLC4A10 FBRS GRIK4 RNGTT XTBD1 CC2D1A HPGD FAM229B SLC5A1 TAFA1 CCDC32 PHACTR3 FAM217B TMA7 KRT24 SACK1F SPCS3 TCTA PSMC2 NCKIPSD CDKL3 SETD2 GADD45A CTTNBP2 TYW3 ARHGAP15 KIF22 KIFC2 RCN2 ZNF439 TMEM26 SAMD1 SMG6 KRT19 TRAF5 NUDT6 ABL2 ATP8B4 ST6GALNAC5 SLC43A3 PDGFC CTXN2 FOXH1 SKP1 ROS1 BRINP1 RTCB GTSF1 CFAP57 MST1R AGTPBP1 ITPA ATRIP KIAA1328 PRAC1 BPGM GHDC COPS8 ORC3 SEMA6D RFPL2 FN1 RMC1 ELAVL2 PLA2R1 CAMKV NEK2 SMAD4 SFXN2 MYL6B LRRIQ3 CALR MAST4 EFTUD2 PNPO STK4 PPP1R3D PDE4B GLCCI1 IL27 H2AZ2 CEP152 CBLN3 SUFU TLX1 KIF27 COG5 FOXP2 STK24 GPX1 TYW5 CD83 RTN4RL2 CCNA2 MSANTD1 CNP KCNIP2 ZZEF1 MTCL3 SHISA5 POLI DOK7 HABP4 CCNDBP1 EPHA5 APOF PANK2 RERE ERMAP DPYD BZW1 E2F6 PPA2 SERPING1 RTN4RL1 PRR14 SBNO1 SLC7A8 C10orf95 SLC17A6 PMF1-BGLAP PCDH17 KIAA0825 MUL1 ELP6 FBXL15 MON1A GSR ANK3 ZNF251 CDH4 PPP2R1B GALR1 CUEDC2 RBMS2 PENK HACD2 DCAKD STAT2 CTH HEBP1 CCM2 PLPPR4 IL23A ATP2A1 PAFAH1B1 TMEM39B LRRIQ1 OLA1 COL7A1 SSRP1 KIF17 KHNYN P2RX3 SLC1A1 CELF4 TTLL11 GLRX3 NMT1 OGDH FPGT-TNNI3K PHKG2 FSTL5 FAM163A ESYT1 SPOCD1 KNTC1 LY75-CD302 SLC35B4 EFNA5 RNF31 NCK2 PPP4R2 MAML3 PCNX1 ADGRV1 PTP4A2 SCIN GGPS1 SC5D DAND5 LAT GLYAT DTNBP1 CIMIP5 SATB2 TUBE1 DDX47 MAPDA ATG16L2 GABPB1 TUBB2A USP19 CNOT4 GNAI2 PDE2A DCC CDC27 NME6 KRT13 TMEM161B MAIP1 ARAP1 TIMM10 RASSF1 ST13 UBR1 C1GALT1 RNF182 FAM50B SLC26A5 ERVW-1 DHX30 MAPKAPK3 GNAT1 PMPCB SMTNL1 GPR137B RTKN2 DKK3 CCNH MAP1A GJD3 SMIM15 SMARCC1 ZNF365 ZZZ3 GSTCD LRGUK C6orf58 ZNF250 PSMB11 ARHGAP39 MIGA1 DDX56 BPNT2 ISX IGF2BP1 DALRD3 LRRTM3 EIF1 LEPROT ADAM29 CHD8 C4orf46 WIPF2 MTERF1 CTNS GPM6A EXOSC9 CAMK1D SLC35D4 KALRN NFASC FBXL4 PPP1R15B LANCL1 GLMP BAZ2B COMMD5 QARS1 DLAT DPH1 MISP3 UTP25 SERPINF1 MAPK4 TMEM89 UMAD1 NT5E TMED4 HMGXB4 SP2 DPH2 ENO1 CENPW PLEKHA6 HSD17B3 FBXO7 ARFGAP3 TGM5 OVCA2 CBX1 C2orf69 CD274 LRRC37A2 DDOST AFG2B CSPG5 CYB5D2 PLK3 SPRYD4 ZNF771 CLDN20 NDUFAF3 LAMA3 TOX4 POU3F2 LRRN2 COA5 ZMYND10 KLHDC8A CAMK2B TMTC2 RBM5 PPP1R3E ZFP91 FAM43B ARL6IP5 TRPM7 MGAT4D KATNIP KPNB1 CCDC24 SRR RBM34 UCP1 H2AX NPAS2 RABEP2 SPAG16 RARA DDRGK1 NACAD ZNF589 ARHGAP27 NOP14 ANKRD29 SLC25A33 FBP2 ARHGDIB CATSPER2 LSMEM2 DUT ANKRD6 SLC12A1 MCM9 IKZF2 SCIMP CTR9 FCHSD2 PLXNB1 MAP4 DSE RAPGEF2 REV1 SYCE2 YWHAH CKMT1A TMEM115 TIPE3 AKR1B1 TMEM218 PLGRKT SECISBP2L FAM193A RAB27B SPINK8 SLC43A1 C3orf18 MED1 ST6GALNAC3 CLN3 IDNK SEMA3F CIMIP7 TRMT11 NDUFA8 WDSUB1 TMED2 IPO13 CALCOCO2 ITGB3 SPNS1 TNNI3K ANKRD55 SNF8 C8orf82 TSPAN19 ZNF517 CD19 PAPPA2 SCAP SORL1 CHCHD3 CABLES1 PLCL1 C3orf62 FAM133B BLOC1S1 HOXB8 ITGA7 FTCDNL1 FAM184A WNT3 SLC22A17 GPT PLEC RFX3 JARID2 INSL6 SLC66A3 THSD7A FOXG1 PLN MGAT3 RBBP8 P2RY2 MRPL30 DOCK3 EEF2K FBP1 AMT RBBP5 IPO5 GJB7 CDH2 LAMB2 FOLH1 GMPR SCRN3 SKAP1 EIF2B1 GNG4 PURG CCN6 PSMG4 SMCO3 DAD1 SCUBE1 PPID CDAN1 RAP1GAP2 STX10 ECHDC1 ZEB2 AK3 NFKB2 MVP CENPE GOLT1A CDC123 RHOA PAQR6 ALG14 TBX21 JAK2 SAMD9L CHCHD7 ZMIZ2 ROPN1 PPP2CB NDUFAF2 RINT1 HOXB3 C2orf15 RABGGTB FPGT DNAJC14 RERG RILPL2 SLC4A11 HCAR1 ZNF644 MYO1G BTBD18 MDFIC WDR91 IER2 CPS1 COL16A1 LRRD1 ATXN2L SULT1A1 RASEF PITX3 JAKMIP3 VPS37B PTGER3 CHORDC1 TSPYL1 NABP2 RECQL4 POU5F1B MITF NPIPB7 P4HTM SGF29 TGM7 PPP2CA ASTN2 SLC35F1 SLC35D2 RAB33B PBRM1 SHPK NRG4 PTBP2 TSPAN12 NFATC2IP DIAPH3 TP53BP1 TUFM NACC1 DAB2IP CER1 ARIH2 SLC39A5 SLC27A2 LY75 RSRC2 DNAJC2 XKR4 MTNR1B SLC30A1 FGF8 DERA ZBED6 CYB5R1 ADGRB2 DNASE2 BBS12 SREK1 DDX55 FUT9 ACBD4 TXNL1 LEPR RBM18 SLC68A1 SLC33A2 ARHGEF38 PRRT2 HTT RBBP6 IRF6 TONSL PEX1 PLEKHM1 CCDC62 TSNARE1 SLC35D1 PTPN23 STRC MED8 UBOX5 VPS28 SLC13A4 MBD2 OGA GUCY2C PLAG1 SPAM1 ARRDC3 ETNK2 KANSL1 SGO2 SELENOH SAMM50 RASA1 TAFA4 LRRC57 PPP2R2D TSGA10 FAM20B MPDZ FAM180A RAB2B CKMT1B AGAP1 FAM111B ATP6V0B CDH24 GLRA3 ICA1 BRME1 SUCLG2 SMARCC2 MRTFA LRRC37A3 CDK6 TMEFF2 ZNF34 PTN ACTR1A NR2F1 ORC5 HAUS2 BAZ2A TNIP2 NUTM2F REC8 APOBR PIGK REM2 RHOBTB1 MED19 EID1 AFG2A MITD1 BTRC PA2G4 MPL IPO4 NDUFAB1 PRKAR2A B4GALNT2 CD180 ERBB3 MYG1 BARD1 SH2B1 C14orf119 SPPL2A RPL8 TOP2A TDRD7 CRACDL HOOK1 ZNF521 UBE2B UBE2J1 TOR3A ITGB6 ZNF367 LRRC14 TSACC PFKFB4 GJA1 STAT5B HIC1 LYL1 USP33 PTCH1 PTPRT METTL25 COPZ2 CALN1 EIF3C EFS SPATA32 CDH26 ARID1B LMO3 TSR1 HGFAC INPP4A SLC5A11 P2RY6 LZTS3 ASF1A TRIM32 TUSC2 GRAP2 PM20D2 C5orf24 WBP1L SYPL1 ARHGAP17 TUBGCP4 TET2

Column: 41467_2019_13585_MOESM18_ESM.xlsx-Sheet1-Unnamed_17
Caption: Supplementary Data 15
Genes (112): PDIA6 MEF2C ZMIZ2 PLEKHM1 DCC MAPT ATXN2L UBE2Z FNIP2 PTPRF AK5 CADM2 LINC02210-CRHR1 RAB5B NCKIPSD SGF29 TRPM7 DAG1 SLC35D2 RBM23 GPM6A ATXN1 TEAD1 KDM4A MSANTD1 BSN MAML3 ST3GAL3 MAP4 PITPNM2 IP6K1 C3orf62 RABEP2 RHOA IP6K2 TCTA TBCE QRICH1 HABP4 REEP3 RBM5 MPHOSPH9 LONRF2 NEGR1 PTPRT RNF123 JMJD1C PFKFB4 ZFTRAF1 ATF7IP AFF3 CDH4 APEH CLN3 TCF4 SGSM2 BCL11A ZSWIM6 EFNA5 CALN1 SLC22A23 ELOVL7 CDK2AP1 NOVA1 STARD10 RBM6 EXOC4 CENPW PRKD1 SH2B1 SRPK2 SUOX JADE2 TUFM WNT3 ZNF367 ARAP1 OGA FOXP2 ZZZ3 SBNO1 KANSL1 ARMH3 CACNA1I CELF4 H2AZ2 FARP1 LRRC14 STK24 NFIX MTRFR MST1 TTLL11 SEMA6D NPC1 PPP2R2D IL27 LYL1 RPS26 ERBB3 LINGO1 SPMIP2 SPATS2L GBF1 SLC38A3 RILPL2 CAMKV FOXP1 AMT NSF MDM4 ABCB9

Column: 41467_2019_13585_MOESM20_ESM.xlsx-Sheet1-Unnamed_7
Caption: Supplementary Data 17
Genes (789): RPA3 RXFP1 SKP1 HOOK1 REEP3 MYEF2 BPNT2 ELP6 ZDHHC21 PDZRN3 H2AZ2 PRKAR2A FGF2 IGFBP4 ARHGAP39 SLC24A5 LMO3 SECISBP2L GNAS KRT23 KRT33A TAB1 USP50 FAXC FOXP2 HMGXB4 VWDE KCNIP2 ASB17 MAP3K20 OR6J1 OSBP ZSWIM6 AK5 ARID1B CALN1 PSMD3 SETD7 TDRD3 FBN1 PLA2G4D LRRN2 MGST2 C2orf69 GPM6A FREM1 PIK3C2B SULT1C3 ELMOD2 LRRC37A2 JADE2 DUT PLGRKT TRPM8 SLC6A15 ERVW-1 CCR7 UBQLN1 IL21R MAPT ANK3 GALNT5 SKAP1 DEPDC1 ADSL PDCL3 PAPPA2 ECHDC1 INSL6 FAM234B USP33 SGSM3 RD3 NFE2L1 HAP1 BSN SMARCC1 CABCOCO1 TMEM39B TRPC3 NFIB ANKRD7 PRP4K NUDT12 PDGFC PPID IL18BP DTNBP1 ARRDC3 ARHGEF17 MGP GADD45A ZNF365 TRIM8 COX7C IZUMO3 CACNG3 ST6GALNAC5 DAB2IP ATG16L2 RBBP5 OR5B21 TIE1 MTNR1B GLRX3 CEP152 SYN3 NRBF2 ISX POU5F2 CDK6 ANKRD50 PTBP2 GSG1 SPATA22 CABYR CACNA1I SLC39A10 FAT3 AK3 MIGA1 DAPL1 GABRR1 SRCAP KRT24 FCHSD2 SP2 NT5E INSL5 MPEG1 B4GALNT2 JMJD1C CAV2 SETD9 ZKSCAN2 FBXW12 ROPN1B TGM5 TBR1 C8orf33 SERTAD4 UBE2J1 EXT1 SPATA31D1 IL36R SPRY1 EXOC4 SKIC8 BTRC POU3F2 LARGE1 BARHL2 PRXL2C CEP85L TTBK2 BPGM CCDC62 RNF146 DCBLD1 KHDRBS1 LAMA4 HPGD ARHGAP17 SPCS3 TGM7 KPNB1 FOXP1 BBOX1 ALDH1L1 TMEM26 GLCCI1 COLEC10 C8A COA6 LRRC53 STMND1 UBE2Q2 CALD1 VEGFC DMRTA1 GPRC5A ERLIN1 SLC1A1 ST3GAL3 SLC6A9 GNAT1 EBLN2 SUCLG2 CD83 ZNF644 GOPC MARCHF7 TBCK COL1A2 PLN RAPGEF2 SLC15A1 EGR2 HDC TMOD1 CD274 ZNF510 UBR1 TRAF5 RHOBTB1 TFB1M PDE2A STH ARHGAP15 SHISA5 BCL11A CDCA7 TOM1 PPP1R3A SBK1 ACADL OGA CD180 MEX3C VWC2L NPC1L1 POLI VWA3A LAMB2 GTPBP10 CGA WBP1L PARVA LHX8 IRF6 DERA PTPRF MAP4 SLC35B4 CDC7 NCKIPSD MAPK4 SALL3 PSAT1 ADO INSL4 GTSF1 CNR1 CSPG5 EPHA5 FNIP2 ONECUT2 PINK1 RERGL RPS19BP1 TNS4 P2RY2 FBP2 LAMB1 FTCDNL1 CDK5RAP3 NAPEPLD MPP3 CTTNBP2 EFCAB13 TMEM242 TMEM106B TMEFF2 FARP1 CDH26 SLC2A1 MTERF1 PCDH17 CDH24 TBC1D32 PENK PITPNM2 CDC14B JAK2 PHF14 ATXN2L ZNF250 ORC5 DDX47 VCAM1 BNIP3 ROCK2 SLC75A1 KRT19 MDFIC ZDHHC14 FAM111B ME2 DMRT1 GJD3 PRB1 SCUBE1 SATB2 SERBP1 SNX7 CLPB CHCHD3 COPS8 RAVER2 TANC1 RFX3 PTCH1 MBD2 OTUD3 SPPL2A P2RY6 EEF2K RAB33B AFF3 TPD52L1 SLC35D2 ELOVL3 GREB1 UMPS PDE6H NUAK2 PAFAH1B1 MAGOHB NDUFAB1 BZW1 PRB2 PIGK ROR1 PPM1M RASEF PUM3 PLPPR5 PNRC1 SNX14 NCK2 CELF4 PLA2G4E CDC25A PODXL DTX4 GUCY2C OLA1 PRKD1 HYI DYNLT5 CCNH PSMD14 RAB27B ZNF292 NOX3 MS4A4A LYG2 AK4 TTC39B TAFA4 P4HTM CLGN HEBP1 NOVA1 DHX30 KYNU COXFA4 PDE4B GFI1 SLC28A3 JARID2 FRMD3 CTR9 PLA2R1 TRIM32 TSPAN12 SVIP KBTBD8 CNN3 ZNF652 EIF4G2 TSACC REV1 TET2 TMEM218 DCC ARHGAP20 NEXN IRF2BP2 ACADM SOAT1 SLC35F1 DPP4 LINGO1 COPZ2 NEGR1 LSM8 RPRML CFTR RLN1 AUTS2 CENPE PSIP1 MRTFA GALNT17 CD302 OXA1L TAFA1 TFEC CIMIP5 PRIMA1 ASF1A NR2F1 RSPO3 CAMP TMEM81 STYK1 NUDCD3 PLK2 PTPRO ZEB2 FSTL5 DDX4 TMEM161B ANO3 PLEKHA6 CDK1 GRIN2B MSANTD1 LURAP1L TUBB2A WIPF2 RAPGEFL1 ZNF367 ATXN1 CER1 SLC66A3 MITF FYB2 ATP2A1 ARTN ALG14 FBXW4 SLC5A4 PLK1 HAUS4 H6PD PIK3C2G RTN4RL2 STK24 CAMK1D SLC2A5 BAZ2B PSTPIP1 SAMD9L ICA1 TES FBP1 ST6GALNAC3 ACTBL2 MGAT4A PALMD DEPDC1B DPYD PPP4R2 CHST10 ADAD1 ADGRB2 CXXC4 NEK2 SCAP FAM111A RBMS1 KCNF1 SMIM15 SAMD12 WDSUB1 TRMT11 SLC25A33 ZNF782 RBBP8 ARID5B KCNV2 ASTN2 PFKFB4 SLC36A4 KALRN CCDC68 KANSL1 MS4A5 ELOVL7 SMARCC2 XKR4 KRT20 IDNK GLIS3 TBX21 TLR4 ITGA5 SLC5A11 RERG TEX15 CCN6 CENPW MIER3 COL28A1 SLC26A5 FHL2 TYRP1 SYPL1 AOPEP HTR1A LDB1 FUT9 AQP8 PTN TOMM20 SCIMP ITGB6 GGA2 TANK B3GALNT2 MET CYREN RAPGEF4 KDM4A OR9I1 CDC37L1 SORL1 CSF2RB KIF27 WLS TTC39C CHP2 CABLES1 LUZP2 BARD1 OGDH NAA35 AKIRIN2 TACSTD2 RASA1 SCIN RBBP6 MDM4 TSNARE1 SIPA1L1 DLAT ZNF521 MPDZ ARHGEF12 MGAT4D TBC1D9 HSD17B3 UTP25 SRPK2 HTT KMT2E DNAJC6 TNIP2 NPAS2 FAM20B CRACDL ERBB4 RGS6 ZBED5 LSMEM2 LCMT1 SEMA4A ARL4A APOBEC3A MGST1 GCG RWDD3 ASZ1 NPC1 DSC3 IL12RB2 CRHR1 MCM10 RGS12 RTKN2 SLC5A1 TSPAN3 WNT2 PM20D2 TMED2 ARFGAP3 CNOT4 CETN3 PDE4D RTCB FAT4 COL16A1 PAPOLG NT5DC1 BRINP1 UCP1 GMPR RMC1 ROS1 SPMIP2 TLE4 RBM34 CYP2J2 LRRC17 FOXG1 EFCAB10 UXS1 LYRM2 SLF2 MAML3 LRRC37A SGIP1 KRT25 MRO TCF4 ZZZ3 KLHDC8A MTRFR SQOR PMPCB EDN2 LRRC7 LRRTM3 HACD2 ELAVL2 CTNND1 FBXL4 RFPL4B FN1 SLC35D1 AKR1B1 SLC4A10 TNRC6A AP4E1 NUP205 SPPL2C ATP2A3 TCERG1L SIK2 C1orf141 UMAD1 XTBD1 IL21 TNRC6B OR5B17 CCNDBP1 PTPRT MEF2C ADD1 SPAG16 EFNA5 SLC30A1 RNF182 RPL31 POC1A ZG16 TEAD1 IL2 LRP1B RBM5 CSF3 IL23R ERBB3 NMS SP6 LAYN DMRT2 NFKB2 INPP4A LYST IPO5 BLTP1 SLC9A4 ZC3H12C NXPH2 CCDC179 SLC45A1 FDX1 FAM43B CCDC171 GBP6 HABP4 OR10W1 HIP1R PLXNB1 SPATS2L EPB42 PDK1 PLBD1 NTRK2 KCNJ3 TCTN2 PATL1 NME6 GSTCD APEH GALR1 ANKRD55 ABCA12 PPP1R15B SNRPE IKZF2 PTP4A2 BBS12 ATIC NR4A2 NXPH1 PRB3 PTGER3 YKT6 FAM217A CASC3 THSD7A STMP1 GLYAT EID1 USP24 LRGUK CDH4 C6orf163 PLPPR4 PPA2 SLC17A6 GJA1 GPRC5D ZNF589 RCN2 CDH2 CDA SERPING1 RNF113B FAM133B CELSR3 CNTNAP5 RFX6 QTMAN ZRANB2 ERICH3 CRTAM OR9Q2 TLE1 IL4R IP6K2 MICAL2 LHX6 AOX1 LRRD1 PRH1 SHISAL1 NNMT SCOC MGAT3 MYLK ECRG4 GABPB1 CHORDC1 CTH MED30 DEUP1 SPINK8 VPS37B PARVB ASB5 RFPL2 MIOS TARBP1 DIAPH3 AGTPBP1 FAM50B YBX3 SACK1F DGKI UBE2L6 SPATA32 BLID CDAN1 LBX1 ANGEL2 KRT12 PURB C1GALT1 ZNF251 RWDD1 JAK1 PHACTR3 ALAS1 PPP2R1B C8B VRK2 MUC15 SC5D C5orf24 TMTC2 NFASC PXDC1 GNAI2 SGF29

Column: 41467_2019_13585_MOESM7_ESM.xlsx-Sheet1-Unnamed_1
Caption: chromatin interaction mapping linked the SNPs to 277 genes (Fig. 3e and Supplementary Data **4**)  Supplementary Data 4
Genes (385): INKA1 SNRPE DAG1 ADIPOR1 PCDHA7 PRAC1 LIPT1 HARS2 C2orf15 MITD1 RINT1 LZTS3 KRT222 GNGT2 WDR6 DELE1 RAP1GDS1 ZC3H11A ANKHD1-EIF4EBP3 C3orf62 PCDHA8 KLHDC8A AOPEP EIF1 GNAT1 PTCH1 SAMD1 PCDHA3 NCKIPSD WNT3 PCDH1 TDRD7 PHOSPHO1 ZNF510 MED8 WDR7 IGF2BP1 NDUFA2 GFI1 ST3GAL3 GIP IHO1 NDFIP1 HOXB13 NPRL2 ATP6V0B ZSWIM6 CDC27 CALR ABI3 DEPDC1B RPRML SYCE2 DPH2 MRI1 RBM5 FASTKD5 NFIX HBEGF SPPL2C DND1 PRXL2C LAMB1 IPO5 MAPT PCDHA10 NSF P4HTM CYSTM1 FARP1 PCDHGA1 PCDHA4 COL5A2 NACC1 STARD6 ITGAV ZSWIM2 SLC4A9 CDC14B PYROXD1 PSMD3 LRRN2 SLC35D2 ARHGAP27 NMT1 PHF14 C19orf67 ZNF367 SRPK2 TBX21 PSMC2 GJD3 RASSF1 IFRD2 CDK12 PCDHA13 NR1D1 DUS4L HYAL3 AFF3 EFCAB13 MRPL30 GULP1 SYPL1 COPZ2 CPS1 LYL1 USP19 CRACDL MARCKS RHOA DBF4B ORC5 GNPDA1 KCNH4 PDE4D GLS TRAIP SEMA3F QRICH1 ITGB3 LRRC17 FBP1 TMEM53 PUS7 PCDHB16 TMOD1 TSGA10 C17orf58 GOSR2 CHST10 WNT9B ARMH1 AMIGO3 KALRN NICN1 GMPPB HOXB6 MPP3 UBA7 SP6 LANCL1 UMPS ARHGAP26 KPNB1 RNF123 TTLL6 UNC50 ELOVL7 PIK3C2B SATB2 HCRT ADD1 CBX1 HOXB1 SLC26A6 PCDHA2 TRMT1 HACD2 SLC26A5 MGAT4A POU3F2 GLCCI1 TCTA LRPAP1 MST1R PLEKHM1 FARSA STAT5A ATP5MC1 C1GALT1 ARAP3 IP6K2 CCDC24 NUTM2F SRA1 HOXB8 ONECUT2 MIOS NEMP2 ARTN LAMB2 FMNL1 NDUFAF2 FAM229B ETNK2 GOLT1A STAT5B FBXL4 NRG2 UBOX5 UMAD1 INPP4A CCDC51 CNP ARL17B COG5 TUBE1 CYB561D2 PBRM1 KMT2E PCDHGA11 RAPGEFL1 SNF8 GPX1 FBP2 LONRF2 SZT2 PCDHB8 PTPRF SLC6A9 SKAP1 STH MSL1 PCDH12 KRT19 STK24 MST1 NUAK2 HSD17B3 TFPI PLK3 GRK4 ZNF691 LRRC37A3 SLC35A4 PSME3 ZBED6 HYAL2 APBB3 KLHDC8B UNC5C USP4 HOXB4 HOXB9 CD14 COL28A1 TXNL1 DCAKD NUTM2G B4GALT2 EFTUD2 SLC15A1 VWC2L CDC6 TAF7 MAPKAPK3 KRT13 PLCL1 DALRD3 SMIM15 CELF4 FAXC BARHL2 TCF4 PMPCB SLC4A11 BMPR1B ARL17A ZNF439 BSN GCDH GNL3L IGFBP4 DIAPH1 CCN6 TMA7 PDCL3 CASC3 IP6K1 SMARCE1 PLEKHA6 ROPN1 PFDN1 GNAI2 TMCO6 RAB5C HABP4 BRME1 DNASE2 ZNF782 RARA CAMKV PANK2 ZMAT2 ERMAP MDM4 DOCK3 MYLK HYAL1 ACLY ZNF69 ACBD4 CALCRL HAP1 DAND5 GHDC ZNF652 FTCDNL1 REV1 PNPO PCDHA5 SLC75A1 B4GALNT2 TUSC2 CDHR4 PCDHA1 LAMA4 TOP2A SPATA32 CDC7 ITPA COA5 SVBP BECN1 PALM3 EIF4EBP3 HARS1 HOXB2 ICA1 NOP14 COL3A1 KDM4A ERCC8 IK PCDHGA2 SH3BP2 NFASC SP2 HOXB7 NT5DC1 KRT20 SMARCAD1 KRT24 LRRC37A2 NFE2L1 MON1A HEMK1 NDUFAF3 CCDC14 ZNF644 WIPF2 ELAVL2 C3orf18 FUT9 C18orf54 PPP1R15B HTT RBM6 MED1 ERBB4 RAB27B HYI DNAJC2 ASNSD1 BCAP29 LRRC37A YJU2B NAPEPLD PRDX2 AMT CALCOCO2 ANKAR PRKAR2A IMPDH2 APEH RBBP5 TMEM115 TREX1 ERCC6L2 CC2D1A ARIH2 UBE2Z CYB5R1 KANSL1 IPO13 DDRGK1 HOXB3 SHISA5 CRHR1 WDR55 NMS TNIP2 ANKHD1 WDR75

Column: 41467_2019_13585_MOESM7_ESM.xlsx-Sheet1-Unnamed_3
Caption: chromatin interaction mapping linked the SNPs to 277 genes (Fig. 3e and Supplementary Data **4**)  Supplementary Data 4
Genes (386): P4HTM HOXB1 MRPL30 C2orf15 WDR75 TMEM115 GNAI2 PCDHB8 PCDHA4 ITPA NRG2 QARS1 DIAPH1 EFTUD2 SEMA3F CAMKV HBEGF KRT222 SMARCE1 SRA1 DALRD3 ACLY HOXB8 DNASE2 IP6K1 WIPF2 PMPCB B4GALNT2 UNC5C GNGT2 STARD6 ITGAV C18orf54 ANKHD1 ZBED6 MSL1 C1GALT1 PCDHA5 IHO1 HAP1 CBX1 COL28A1 BARHL2 GOSR2 NFIX KRT13 TREX1 TAF7 UMAD1 TDRD7 HARS1 MST1 QRICH1 ONECUT2 COA5 ERCC8 ABI3 TMA7 GNPDA1 WDR6 COL3A1 PNPO CRACDL SLC4A9 FARP1 RHOA FUT9 EFCAB13 CCDC51 USP19 COPZ2 FARSA ADD1 FBXL4 GHDC ASNSD1 PCDHA8 AFF3 ERBB4 MISP3 GLS SLC26A6 IK TSGA10 GNAT1 MITD1 FAXC STAT5A MDM4 RAB27B PANK2 MST1R LAMB2 MYLK ZNF69 CPS1 CYSTM1 MIOS ARL17B PRAC1 LRRC37A INPP4A DND1 CALCOCO2 MED8 SYPL1 HABP4 ARTN LRRN2 LRRC17 PHOSPHO1 ZSWIM6 COG5 RAPGEFL1 ETNK2 SPPL2C ERCC6L2 MPP3 CYB5R1 TUBE1 COL5A2 KRT24 POU3F2 ROPN1 KDM4A ZNF691 PCDHGA1 C3orf18 PRKAR2A SPATA32 MON1A LRRC37A2 GNL3L ST3GAL3 NT5DC1 USP4 WNT3 PALM3 RARA KLHDC8B STK24 FBP1 HARS2 DAND5 PRDX2 DAG1 ARAP3 ELAVL2 VWC2L NUTM2G SAMD1 ARHGAP27 PUS7 GPX1 CCN6 CDC14B IGF2BP1 ARIH2 CHST10 TTLL6 SKAP1 ANKAR PCDHA1 SVBP DDRGK1 TFPI RBM5 ATP5MC1 CCDC24 SP6 DBF4B B4GALT2 ARMH1 ZNF782 ERMAP LAMB1 RBBP5 HEMK1 INKA1 ITGB3 UNC50 MAPT CYB561D2 SMIM15 TMCO6 ICA1 AMT DELE1 YJU2B TCF4 NUTM2F AMIGO3 KPNB1 NDUFAF2 RAP1GDS1 MGAT4A LZTS3 SLC75A1 HYAL1 CALR TNIP2 DUS4L CDC7 RNF123 LANCL1 IFRD2 NDUFA2 SATB2 PCDHGA11 STH HOXB6 IPO13 PSMC2 BCAP29 HSD17B3 NFE2L1 NR1D1 HYAL3 AOPEP RBM6 PDE4D C17orf58 MAPKAPK3 NICN1 UBA7 TXNL1 MED1 IP6K2 SLC6A9 SNRPE PHF14 HOXB3 MRI1 ANKHD1-EIF4EBP3 ZNF439 PCDHA2 LRRC37A3 PTCH1 UMPS ATP6V0B SLC35A4 CD14 DNAJC2 TMEM53 GULP1 PLEKHA6 PLK3 WDR7 PBRM1 ZNF644 NAPEPLD CDHR4 SH3BP2 GRK4 ORC5 SHISA5 ZNF510 IMPDH2 TOP2A DOCK3 GLCCI1 CC2D1A HACD2 DCAKD STAT5B PIK3C2B ADIPOR1 CCDC14 GMPPB PSMD3 NAA80 SMARCAD1 FMNL1 FASTKD5 NMT1 RAB5C RINT1 UBOX5 HTT FAM229B TBX21 TMOD1 KANSL1 KCNH4 TRMT1 REV1 BSN CNP ARHGAP26 CALCRL HOXB2 LAMA4 HCRT RASSF1 RPRML KMT2E NPRL2 LONRF2 HOXB13 PFDN1 KRT19 WDR55 SLC35D2 C19orf67 NDFIP1 UBE2Z SYCE2 PCDHGA2 HYI GJD3 GOLT1A NACC1 LIPT1 ZNF367 CDC6 ARL17A GFI1 HOXB9 HYAL2 GCDH NUAK2 SLC26A5 SRPK2 NMS NDUFAF3 PRXL2C PCDHA10 GIP ZC3H11A NSF BMPR1B CDK12 TRAIP CDC27 EIF1 APBB3 PCDHA3 SLC4A11 NFASC ACBD4 WNT9B ELOVL7 CELF4 PCDH12 APEH KRT20 SZT2 PLEKHM1 PCDH1 KLHDC8A BECN1 PTPRF LRPAP1 HOXB7 SLC15A1 BRME1 HOXB4 TCTA ZMAT2 PLCL1 NCKIPSD C3orf62 ZNF652 PCDHA7 LYL1 IGFBP4 PSME3 PPP1R15B PYROXD1 FTCDNL1 KALRN PDCL3 NOP14 SP2 CASC3 IPO5 FBP2 TUSC2 ZSWIM2 DPH2 NEMP2 SNF8 DEPDC1B PCDHA13 CRHR1 EIF4EBP3

Column: 41467_2019_13585_MOESM8_ESM.xlsx-Sheet1-Unnamed_7
Caption: showed evidence of a chromatin interactions with two independent genomic risk loci (Supplementary Data **5**)  Supplementary Data 5
Genes (180): PDE4D EDN2 CCN6 SYPL1 MAPT TNIP2 KALRN APEH ZSWIM6 IL36R REV1 CASC3 TNS4 LRRC37A2 RBBP5 SMIM15 CELF4 TFPI KRT33A TMEM81 HSD17B3 SKAP1 COL28A1 PRXL2C ELAVL2 FGF1 KPNB1 NDFIP1 FAXC FBP1 NFASC COL5A2 ACADL LRRC17 GLCCI1 ZNF652 RAPGEFL1 LRRN2 RFPL4B RNF113B LAMB2 MDM4 HTT KANSL1 ELOVL7 RAP1GDS1 ORC5 PHF14 KRT19 SNRPE MYLK IGFBP4 GNAT1 LRRC37A TBX21 MPP3 ERBB4 NFE2L1 SMARCAD1 MIOS FARP1 ARHGAP26 WDR75 SPPL2C CCR7 STH RPA3 AOPEP HPGDS COPZ2 PIK3C2B RPRML KRT23 SATB2 KRT25 ADD1 NMS PDCL3 ITGAV EFCAB10 VWC2L KRT24 LAMA4 SLC26A5 C1GALT1 ZNF367 UMPS GJD3 CDC14B GNPDA1 ZNF644 NAPEPLD RPL31 SLC35D2 SLC40A1 BARHL2 B4GALNT2 SPATA32 DEPDC1B CDK5RAP3 KRT12 FTCDNL1 NRG2 DELE1 FBP2 UNC5C DMRTA1 GLS CHST10 HACD2 IZUMO3 IKZF2 IPO5 FBXL4 PMPCB LYG2 PPP1R15B INPP4A CDC7 CALCRL NEMP2 CSF3 GFI1 SLC75A1 APBB3 SP6 TMOD1 PTCH1 EFCAB13 PLEKHA6 ARTN COL3A1 ROPN1B RBM5 STK24 FUT9 KRT20 ICA1 NUAK2 KLHDC8A PDHA2 LAMB1 GBP6 TCF4 LSMEM2 HAP1 ZNF510 SP2 PCDHB1 GULP1 UMAD1 NCKIPSD RAB27B ONECUT2 ZSWIM2 AFF3 ARAP3 CRACDL WIPF2 PSMD3 MGAT4A PFDN1 PCDH1 NPAS2 BSN SRPK2 POU3F2 ST3GAL3 SLC15A1 ADH7 SLC6A9 CRHR1 GNAI2 DIAPH1 NT5DC1 ZNF782 HABP4 P4HTM KMT2E ALDH1L1
